Paper: PMC6694794
Source: Rummagene, which extracts columns of genes from supplementary tables. Genes are given as human symbols even where the study used another organism, and not in the table's order.

Column: fimmu-10-01936.nxml--Complement_component
Genes (5): C2, C5, C6, C7, FH

Column: Table_1.DOCX-3-Gene
Caption: C8, C9 were measured by home-made enzyme-linked immunosorbent assay (ELISA) [antibodies are described in **Supplemental Table 1**]  Click here for additional data file
Genes (14): C1QB, C1R, C1S, C2, C3, C5, C6, C7, C8B, C9, CFD, CFH, CFI, CFP

Column: Table_1.DOCX-4-
Caption: C8, C9 were measured by home-made enzyme-linked immunosorbent assay (ELISA) [antibodies are described in **Supplemental Table 1**]  Click here for additional data file
Genes (6): C1QB, C1S, C2, C5, C6, C7
